Paper: PMC10657791
Source: Rummagene, which extracts columns of genes from supplementary tables. Genes are given as human symbols even where the study used another organism, and not in the table's order.

Column: 12035_2023_3527_MOESM2_ESM.docx-0-SYMBOL
Caption: Syber Green PCR Master Mix (Applied Biosystems) with the primers listed in Supplementary Table **2**  Supplementary file2 (DOCX 39 KB)
Genes (356): COL1A1, RAB29, CDH6, S100A10, ELK3, TRH, CLCN4, CEP126, ADAMTS2, DIRAS2, PRTG, SIX4, SH3KBP1, CCDC198, PDGFC, SYBU, PCDH15, PAPPA, CMTM7, ARHGAP29, PGM2L1, HAS3, SLC7A8, PLCG2, SRPX2, PARM1, DNAJC12, SYT16, VAT1L, ZBTB7C, MYOF, SP100, NCDN, CCDC157, KIAA0319, TLL2, DLC1, PCSK1, IL4R, ANK1, FMNL2, ENDOD1, SLAMF8, STING1, PDE1C, RAB3B, RGS7, DNAJC6, KCNA1, ADCYAP1, AAGAB, NTN1, OPN5, NCALD, NRP1, LINGO1, SV2C, VWC2L, PTPRE, GABRB1, FAT3, TMEM200A, ADAM12, ACHE, TMEM130, PHACTR2, SAMD5, EDIL3, ARHGAP26, MGAT4A, CDS1, AHNAK2, TMEM255A, TLE4, NKAIN1, BHLHE41, PRRX1, GRIK1, LGALS3, TRIM22, RPRML, SLC22A15, SLC9A7, SDC3, LRRTM1, RPRM, ADGRA2, INSM2, LAMC1, FHDC1, FAM174B, GCH1, CCND1, FOXS1, PDGFA, VXN, ADAMTS15, GPR143, CBLN2, NAV2, DCC, COL26A1, DOCK5, NEFM, CARD10, TAC1, KCNJ6, TGFBR2, GFRA2, HMCN2, S100A6, CSRP1, ADCY1, RBFOX1, ZNF284, ALDH1A2, GPC5, ICA1, STX1A, KLHL1, HRH1, ASAH1, PSEN2, COL4A2, CPZ, APOL6, STPG1, CFH, IL1RAP, CAMK2B, TPM1, LTBR, FAM43A, CYP1B1, TLL1, ACSL4, LYPD1, CTHRC1, OLFML3, LNX1, TNFRSF10C, COL18A1, SAMD3, HOOK1, NRIP1, TPD52L1, PCDH11Y, COL13A1, ITGA11, HRK, IL13RA2, SFMBT2, GDF15, MFAP2, PCDH17, EPHA2, ARHGAP44, FAM89A, PHF24, SEC24D, CNIH3, LUM, AK5, GMNC, STAC, OXTR, CALHM5, NDST4, RELN, SLC6A17, PPP1R14C, FN1, COLEC12, PPP2R2C, INSYN2A, ECM1, ETS2, SCPEP1, C4B, SLITRK5, SCN1A, F12, MFAP4, BNC2, CLSTN2, GABBR2, ANXA11, RALYL, NIPAL3, GRIK4, ASS1, OLFML2A, COL5A2, COL4A1, KCNMA1, MLPH, ADAMTS8, PHLDA3, GABRA5, BAIAP3, FBXO2, SMCO4, KIRREL1, GRM7, ASPHD2, MT-ND5, SERPINE2, COL21A1, JCAD, LRRC4C, GALNT9, ANKRD45, SORCS1, TGFB1, POU3F1, COL3A1, CHODL, ITGA5, HSPB7, CNTNAP2, TESC, CLEC2A, PLEKHA6, COL1A2, RTL1, EGR4, ORAI2, LAMB1, KIAA0513, CAST, ABLIM1, SLC4A11, COL16A1, ALK, STAT6, TPD52, BGN, NIPAL2, HTR5A, DGAT2, ZNF365, LDLRAP1, CACNB2, CHN1, PLAT, GPR176, ADAM23, IRX2, PEG3, HGF, C2orf15, PLXDC1, ITGA3, PTCHD4, FXYD5, SYNGR3, LRP1B, GAP43, PLA2R1, GDPD5, CLEC2B, RBMS1, SGSH, FBLN2, ST6GALNAC5, FMNL1, GAS7, NEFL, DNASE1L1, CHST2, TNFRSF21, COL6A1, SYT7, HIVEP3, CACNA1A, SOD2, PITPNM1, RDH10, SLC8A2, STAMBPL1, DMTN, PALMD, EDNRA, PLPP4, SLC35F3, LIF, GABRB2, MCHR1, PLAU, SYTL3, GNG11, CORO2A, PAK6, EBF2, SAMD11, RUNX1, MAP7, APCDD1L, TRPM2, SHC1, ABCG4, NFASC, ELMOD1, DUSP23, ARID5B, NT5E, HS3ST4, AFF2, CFAP221, CDH20, FAP, PARVG, ADGRL4, CD248, SYT5, ADGRF4, BATF3, GBX2, GRM1, CYP46A1, SLC67A1, RHBDF1, COL6A2, SYT4, TRNP1, PCDHA6, ITPR1, RNF152, PRICKLE2, SLC35F2, GLRB, C2orf80, POSTN, SYP, N4BP3, ACE, KIAA1671, MARCHF3, CALB1, EFNA5, LAMA2, PDGFB, CHSY3, CHRNA4, LINGO2, ARPP21, RYR2, OPRM1, DAB2, MAP6, TRIM38, WNT4, ADAMTS14, FIBCD1, ARHGDIG, RET

Column: 12035_2023_3527_MOESM2_ESM.docx-1-SYMBOL
Caption: Syber Green PCR Master Mix (Applied Biosystems) with the primers listed in Supplementary Table **2**  Supplementary file2 (DOCX 39 KB)
Genes (119): CRACD, SATB1, FGFR3, KCNT2, TSC22D3, RXRA, PDZRN4, KCNA3, IRAK4, CKB, SLAIN1, CST3, RIPOR2, PELI2, NR3C2, ARHGEF28, BTG1, CWC25, PAN2, PDZRN3, LPAR2, GPX3, CD9, ZNF439, KLF15, ZNF513, ADGRV1, ID4, ZNF772, PRKCA, FGF13, PRKX, MTSS1, COBL, VIP, RND3, LOX, ACVR1C, SALL1, TCIM, PRSS8, PBX4, POU2F1, GLCCI1, PLS3, LRRC1, TEX22, CDCA7, PDE9A, ASCL1, DSCAML1, SLFN11, C11orf96, TMEM123, FAM110B, SLC17A1, PTGFR, PRR18, BRME1, SOX2, PUS7L, NPAS3, PHF21B, GCNT2, ALDH1L1, TCF15, POU3F4, FREM2, ENDOU, PLIN5, CHD7, CHRDL1, NDRG2, ARX, LRCH2, SORCS3, POU4F1, EGFR, TIPE3, ZNF677, RNASET2, ATOSA, IFI44, DAPK1, CXCR4, RASSF2, S1PR1, VEPH1, EEF1D, GLDC, RGS12, IRAK3, ST8SIA5, H3-3B, TBC1D4, PLIN4, HAS1, NUTM2G, RAB8B, ZNF536, GAS2L3, NCAN, VCAM1, INF2, ZNF454, SCRT2, GRM6, CXCL14, RFTN2, IL33, ZNF704, EEA1, ARRDC4, PIP5K1B, PCDHB8, ZBTB16, GRHL1, CPLX2, RAPGEF3

Column: 12035_2023_3527_MOESM2_ESM.docx-2-Antibody_name
Caption: Syber Green PCR Master Mix (Applied Biosystems) with the primers listed in Supplementary Table **2**  Supplementary file2 (DOCX 39 KB)
Genes (11): BCL11B, GFAP, SOX2, EOMES, POU3F2, SATB2, OTX2, TRPC6, MAP2, FOXG1, SLC17A7
